Paper: PMC8486083
Source: Rummagene, which extracts columns of genes from supplementary tables. Genes are given as human symbols even where the study used another organism, and not in the table's order.

Column: mmc3.pdf-13-Human; mmc1.pdf-0-Human
Caption: Document S2. Article plus supplemental information
Genes (23): ZDHHC3 ZDHHC9 ZDHHC19 ZDHHC1 ZDHHC16 ZDHHC14 ZDHHC18 ZDHHC7 ZDHHC11 ZDHHC8 ZDHHC17 ZDHHC2 ZDHHC24 ZDHHC6 ZDHHC22 ZDHHC20 ZDHHC12 ZDHHC4 ZDHHC21 ZDHHC13 ZDHHC15 ZDHHC5 ZDHHC23
